Source: Rummagene, which extracts columns of genes from supplementary tables. Genes are given as human symbols even where the study used another organism, and not in the table's order.

Genes (9): CCR7, CD28, CD4, CD8A, FAS, ITGAE, PECAM1, PTK7, PTPRC
Column: ih2300112.nxml-Table_I-Clone

Paper: PMC11294275
